Paper: PMC8406333
Source: Rummagene, which extracts columns of genes from supplementary tables. Genes are given as human symbols even where the study used another organism, and not in the table's order.

Column: mbio.01849-21-st003.docx-0-M1
Genes (153): AP1B1 AP2A2 ARG1 ARG2 B3GNT2 BCL2A1 CCL1 CCL17 CCL18 CCL20 CCL22 CCL3 CCL4 CCL5 CCR7 CD163 CD209 CD40 CD80 CD86 CELSR1 CHI3L1 CHI3L2 CIITA CLEC10A CLEC4A CSF1 CSF1R CSF2 CXCL1 CXCL10 CXCL11 CXCL8 CXCL9 CYBA CYBB DAB2 EPHB3 EPSTI1 F13A1 FCER2 FOLR2 FTH1 FTL GBP1 GBP5 HAVCR2 HIF1A HLA-DMA HLA-DMB HLA-DOA HLA-DOB HLA-DPA1 HLA-DPB1 HLA-DQA1 HLA-DQA2 HLA-DQB1 HLA-DQB2 HLA-DRA HLA-DRB1 HLA-DRB5 HLA-G HMOX1 HMOX2 HRH1 ID3 IGF1 IL10 IL12B IL1A IL1B IL23A IL27RA IL6 IRAK1 IRAK2 IRF1 IRF3 IRF4 IRF5 ITGA9 ITGAX ITSN1 JAK3 JUN KDM6B KLF2 KLF4 KLF6 MAF MAP3K1 MAPK14 MERTK MGAT4A MGAT5 MRC1 MSR1 MYC MYD88 NFKB1 NFKB2 NFKBIA NISCH NOS1 NOS2 NOS3 NOTCH1 NOTCH2 NOTCH3 ODC1 PIK3C2B PIK3IP1 PLTP PPARG RELA RETNLB RHOB SCARB1 SGPL1 SLC11A1 SLC11A2 SLC40A1 SMAD1 SMAD2 SMAD3 SMAD5 SMO SPHK1 STAB1 STAT1 STAT2 STAT3 STAT5A STAT5B STAT6 TANK TFRC TGFB1 TGFB2 TGFB3 TGFBR1 TGFBR2 TGFBR3 THBS1 TLR2 TLR4 TNF TRAF6 VEGFA VEGFB VEGFC XYLT1 ZFP36L1

Column: mbio.01849-21-st001.docx-0-Chemokines
Genes (24): CCL1 CCL13 CCL2 CCL20 CCL22 CCL24 CCL3 CCL3L1 CCL4 CCL4L2 CCL5 CCL7 CCL8 CXCL1 CXCL10 CXCL11 CXCL12 CXCL16 CXCL2 CXCL3 CXCL5 CXCL6 CXCL8 CXCL9

Column: mbio.01849-21-st004.docx-0-Genes
Genes (7): ACOD1 FASN HADH LDHD ME1 PC PFKFB3
